Gene lists read by software from the paper's tables and supplementary files (Rummagene). Names were converted to human gene symbols, whatever the organism studied; row order is not kept.

Genes (22): PPP1CB, RPL5, RASL11B, EPDR1, CASP2, OTUB1, COMMD8, RPL24, ALDOA, RPL37A, THRA, NOL6, HERPUD1, PRRT1, RPS6KB2, SMARCD3, DDX5, MSH5, CDH1, NLN, EFHD2, LAT2
Column: tnsci-2021-0009.nxml--Unnamed_0
Caption: showed the same decreased tendency in AD and the learning memory despairing aging mice (**Table 2**)  The summary of the gene expression files from public data and validating dataGEO datasetsUpregulationRPL37ARPL5PPP1CBRPL24THRACASP2SMARCD3NLNMSH5EPDR1CDH1OTUB1RASL11BCOMMD8LAT2DownregulationDDX5RPS6KB2ALDOANOL6EFHD2HERPUD1PRRT1

Paper: PMC7885957
